Gene lists read by software from the paper's tables and supplementary files (Rummagene). Names were converted to human gene symbols, whatever the organism studied; row order is not kept.

Genes (5): CD63, CD81, CD9, GOLGA2, TSG101
Column: DataSheet_1.pdf-0-Antibody
Caption: the change in EV numbers in the sera of patients undergoing neoadjuvant chemotherapy ( **Supplementary Figure S1A**)  Click here for additional data file

Paper: PMC10335744
